Gene lists read by software from the paper's tables and supplementary files (Rummagene). Names were converted to human gene symbols, whatever the organism studied; row order is not kept.

Genes (33): AKT1, BCL2, BCL2L11, BCR, BTK, CCND1, CCNE1, CD5, CDKN1A, CDKN1B, CDKN2A, CDKN2B, CITED2, CTNNB1, DAG1, GSK3B, LYN, MAPK14, MCL1, MDM2, MYC, NOTCH1, PLCG2, PRKCB, PRKCD, PTEN, PTPA, S100A4, SET, STIM1, SYK, TP53, ZAP70
Column: sciadv.adu7705_sm.pdf-1-Node_t_1

Genes (24): AKT1, BCL2, BCR, BMI1, BTK, CCND1, CCNE1, CD5, CTNNB1, GSK3B, LYN, MAPK14, MCL1, MDM2, MYC, NOTCH1, PRKCB, PTPA, S100A4, SET, STIM1, SYK, TP53, ZAP70
Column: sciadv.adu7705_sm.pdf-5-Target

Paper: PMC12428933
